Gene lists read by software from the paper's tables and supplementary files (Rummagene). Names were converted to human gene symbols, whatever the organism studied; row order is not kept.

Genes (5): IFNG, NCR1, NCR2, NCR3, TNF
Column: fimmu-12-626255.nxml--Gene
Caption: IFNGTNFNCR1NCR2NCR3

Paper: PMC7953504
